Gene lists read by software from the paper's tables and supplementary files (Rummagene). Names were converted to human gene symbols, whatever the organism studied; row order is not kept.

Genes (6): CARTPT CRH HCRT NPY PMCH POMC
Column: 12576_2020_Article_744.nxml--mRNA
Caption: The summary of the results is presented in Table **1**  Summary of change in the gene expression of the hypothalamic feeding- regulating neuropeptides after exposure to 2g hypergravity compared with sham-1gsham-2gCRHPOMCCARTNPYAgRPMCHorexin

Paper: PMC7069930
